Gene lists read by software from the paper's tables and supplementary files (Rummagene). Names were converted to human gene symbols, whatever the organism studied; row order is not kept.

Genes (13): CLPP, IFITM1, RIGI, IFIT2, STAT1, GAPDH, HSPD1, MAVS, TFAM, IRGM, ZBP1, CLPX, IFIT3
Column: v1.xml-Table_2-Name

Paper: PMC8026707
